Paper: PMC10043732
Gene lists read by software from the paper's tables and supplementary files (Rummagene). Names were converted to human gene symbols, whatever the organism studied; row order is not kept.

Column: nihms-1881960.nxml--Unnamed_0
Genes (11): B3GAT1 CD2 CD7 DAB2 KLRC1 KLRC2 KLRK1 NCAM1 NCR3 SH2D1B ZBTB16
